Source: Rummagene, which extracts columns of genes from supplementary tables. Genes are given as human symbols even where the study used another organism, and not in the table's order.

Genes (14): CCL8, CXCL9, IRF7, CXCL12, IFIT2, MX1, TFRC, FKBP5, SELL, CXCR4, PDK4, SQLE, PI3, CCL28
Column: 1741-7007-7-79.nxml--Unnamed_0
Caption: direction and magnitude of fold change correlated well with the Affymetrix microarray results (Table **6**)  Verification of microarray results by Real-time PCRGeneFKBP5IRF7IRP6MT1JMXPDK4SQLECCL8CXCL12CXCL9TFRCSELLCXCR4CCL28PI3IFIT2

Genes (54): LYVE1, NANS, FDPS, MVK, DNPEP, SREBF1, IFI44L, RBP4, IDI1, SPINK5, AGPAT2, GSTA1, PDK4, DHCR7, DHCR24, FASN, NSDHL, TLR2, HMGCS1, ABCA1, PDE5A, NRXN1, HBA1, USP18, MAP6, DDX5, HBB, PARP12, FDFT1, GBP2, CACNA2D1, SCD, HERC6, KLF9, APOA2, AGTR1, MSMO1, SLC39A10, SC5D, CYP51A1, GABARAPL1, UBE2L6, STARD10, INSIG1, MVD, IRF7, CSTA, SIGMAR1, ZNF507, EBP, SP140, RNF213, TCP1, IFI27L2
Column: 1741-7007-7-79-S2.DOC-0-Day_5_IR_vs_OUT_4
Caption: ≤ fold change ≥ 2 at the neonatal stage (Figure 6 and Additional file **2A**)  Additional file 2Transcripts differentially expressed between treatments at all three time-points. Differentially expressed genes at each time point are shown for the comparison IR versus OUT, and IN versus OUT (P < 0.01, -2 ≤ fold change ≥ 2, N = 6)  Click here for file

Genes (80): SLC6A4, SLC2A14, CBR1, KRAS, DPEP1, MX2, MRC1, HLA-G, IFIT3, EBP, PML, CYP51A1, ISG20, TCP1, CTSL, HPR, CCL8, PDK4, IDI1, ANGPTL4, TREX1, CNDP1, ENPP6, CA7, IFITM3, ZBP1, ISG15, SLC39A4, DHCR7, PLAC8, LDLR, CD86, ETV7, NMI, FASN, KCTD8, SQLE, FDFT1, MVD, HMGCR, FMO1, PSMB8, INSIG1, UGT2B17, HSD11B2, CXCL9, CCL28, BTG2, LRRC15, C4BPA, PFKFB3, IFIT2, SNX10, ACACA, HLCS, GBP2, CAPRIN2, HLA-B, AGTR1, TP53INP2, SCD, RORC, SH3BP5, SC5D, CCR5, IRF7, MT2A, FZD4, CSTA, PMP22, TFRC, IFIH1, PHF11, FRMPD4, HMGCS1, FRMD3, FDPS, CD5L, MSMO1, CCL2
Column: 1741-7007-7-79-S2.DOC-1-Day_28_IR_vs_OUT_4

Genes (46): CLEC3B, CD8A, PDXP, RSBN1L, LRRC15, FMO5, ARHGEF3, PER3, PTGR1, LCP1, STX11, COPG1, MYO1D, AGT, APLP2, CTBS, CD82, PDK4, PIGR, AQP1, ABHD4, TCEA2, BMAL1, PIK3CG, PER2, EMP1, EGR1, SELL, LY96, CXCL9, PLOD1, LCP2, CYP2C18, ACP2, FAAH, TEF, CEBPB, REEP5, TEC, COL14A1, COL1A2, SEC14L2, MBNL1, PRKN, CTTNBP2, DENND1B
Column: 1741-7007-7-79-S2.DOC-2-Day_56_IR_vs_OUT_4

Genes (12): PCDH9, CACNA2D1, CXCL9, H1-3, LPL, TFRC, BDH2, RNF213, STARD10, ZBP1, DBI, GPC1
Column: 1741-7007-7-79-S2.DOC-3-Day_5_IN_vs_OUT_4

Genes (31): TXNRD1, ENC1, DNASE2, GGA2, OVOL1, MYH14, GADD45G, NIBAN2, AMPD3, DDIT4, PMP22, ARL6IP5, TJAP1, RB1, TMPRSS15, TNK1, ABCG2, SLC3A1, PDE1B, LTBR, CCR1, CNKSR1, ZZEF1, PTGES, PCSK5, FKBP14, LZTFL1, GSTA4, RGS5, CXCR4, ECE2
Column: 1741-7007-7-79-S2.DOC-4-Day_28_IN_vs_OUT_4

Genes (58): FCER1A, RNF123, HERC6, CPT1A, MAPRE2, PMP22, DMBT1, PREB, ADAMTS12, ACADVL, OAS1, RNF121, GALE, RAB3C, COL18A1, PNPT1, SEMA6A, CLEC3B, MMP1, SYTL4, IFRD1, ST8SIA4, VRK3, RIGI, UGGT2, CCL8, LGALS9, AQP1, ZBP1, TRIM21, PRKAR2A, COBLL1, CYP2C18, ECI2, AGPAT2, GNB5, BPI, EHF, SELL, PLIN2, HYAL1, TFRC, C5, ZDHHC9, AIFM2, SLC25A20, ADCK5, LYZ, KDELR3, IFIT2, LRP1, AGT, RSBN1L, PI3, PCDH15, STAU2, SLC23A1, DHRS4
Column: 1741-7007-7-79-S2.DOC-5-Day_56_IN_vs_OUT_4

Paper: PMC2785767
